Paper: PMC10961690
Source: Rummagene, which extracts columns of genes from supplementary tables. Genes are given as human symbols even where the study used another organism, and not in the table's order.

Column: audiolres-14-00023.nxml-Table_1-Unnamed_0
Genes (9): MYO7A, PCDH15, ADGRV1, USH1G, CDH23, USH2A, CLRN1, WHRN, USH1C

Column: audiolres-14-00023.nxml-Table_2-Gene; audiolres-14-00023.nxml-Table_3-Gene
Genes (6): PCDH15, MYO7A, USH1G, CLRN1, USH2A, CDH23
